Gene lists read by software from the paper's tables and supplementary files (Rummagene). Names were converted to human gene symbols, whatever the organism studied; row order is not kept.

Genes (12): BBS2, DDX41, TNK2, DOCK11, CLYBL, RUNX2, KLB, ATM, ABCB6, RNF112, CYBB, BAK1
Column: 44320_2024_21_MOESM1_ESM.pdf-20-CPG

Paper: PMC10987670
